Gene lists read by software from the paper's tables and supplementary files (Rummagene). Names were converted to human gene symbols, whatever the organism studied; row order is not kept.

Genes (40): MSRA, TMEM220, CENPI, CCNT1, INTS2, TINAGL1, KLK5, DDI2, KRT15, TP63, SAA1, HOXC11, COL17A1, EPN3, STAC2, HOXC13, BRIP1, KRT17, ID4, SAA2, KCNMB1, NTRK2, KRT14, SERINC5, KRT5, GAS2L3, ZBTB37, CCNE2, KNL1, PRR11, SHCBP1, HOXC10, TAOK1, UHMK1, E2F8, SFRP1, TRIM29, CLSPN, SPRY2, PDLIM4
Column: ol-17-05-4245.nxml--A_Negative_DEGs
Caption: of the top 20 positive DEGs and top 20 negative DEGs is shown in **Table IV**  Top 20 negative DEGs and top 20 positive DEGsGeneSTAC2SFRP1MSRAKCNMB1SAA1KRT17PDLIM4TRIM29KRT14TMEM220SPRY2KRT5TP63SAA2COL17A1KLK5KRT15TINAGL1NTRK2ID4B, Positive DEGsPRR11INTS2SERINC5HOXC11TAOK1UHMK1BRIP1GAS2L3CASC5CCNT1DDI2CLSPNHOXC13CENPIHOXC10SHCBP1EPN3CCNE2ZBTB37E2F8

Paper: PMC6447940
